Paper: PMC12837101 (part 5 of 7)
Gene lists read by software from the paper's tables and supplementary files (Rummagene). Names were converted to human gene symbols, whatever the organism studied; row order is not kept.

Column: 13287_2025_4843_MOESM6_ESM.xlsx-c13-Genes
Genes (1933): AAK1 AAMDC AASDHPPT ABAT ABI2 ABLIM1 ABRAXAS1 ACAA2 ACAP2 ACAT2 ACP1 ACSL3 ACTG1 ACTN1 ACTN4 ACTR10 ACTR1A ACTR2 ACVR2B ADD1 ADD3 ADGRG1 ADGRV1 ADH5 ADI1 ADISSP ADNP ADRM1 ADSS2 AFDN AFF4 AGAP1 AGFG1 AGO1 AGO3 AGPAT4 AGTRAP AHCY AIF1L AIMP2 AK3 AKAP12 AKAP6 AKAP8L AKAP9 AKR1A1 AKR1B1 AKR7A2 AKT3 ALDH9A1 ALG3 ALG8 ALPL ALYREF AMD1 AMER2 ANK3 ANKRD12 ANKRD26 ANKRD36C ANP32A ANP32B ANP32E ANXA11 ANXA2 ANXA5 AP1M2 AP2B1 AP2S1 APC APEH APEX1 APLP1 APLP2 APOC1 APOE APRT ARGLU1 ARHGAP21 ARHGAP35 ARHGEF9 ARID1A ARID1B ARID2 ARID4A ARID4B ARIH1 ARK2C ARL1 ARL2 ARL2BP ARL4A ARL4D ARL6IP4 ARL6IP5 ARMCX1 ARMCX3 ARPC5 ARPP19 ARRDC3 ASH1L ASPM ATAD1 ATAD2 ATAD5 ATAT1 ATCAY ATF2 ATF7IP ATIC ATN1 ATP1A2 ATP1B1 ATP5F1B ATP5F1D ATP5F1E ATP5MC1 ATP5MC2 ATP5MC3 ATP5MF ATP6V0A1 ATP6V0D1 ATP6V0E2 ATP6V1A ATP6V1B2 ATP6V1G1 ATRAID ATRX ATXN2 ATXN7L3B AURKAIP1 AURKB AUTS2 B2M BABAM1 BAG6 BANF1 BARD1 BASP1 BAX BAZ2A BAZ2B BBIP1 BCAM BCKDK BCL11A BCL2L12 BCL7A BDP1 BEX1 BEX2 BEX3 BEX4 BICD1 BIRC5 BLCAP BLOC1S1 BLOC1S6 BLTP1 BLVRB BMERB1 BMP7 BNIP3 BNIP3L BOD1 BOD1L1 BRAF BRCA1 BRD9 BRIX1 BRWD1 BRWD3 BSG BST2 BTF3 BTF3L4 BTG1 BUB1B BUB3 C14orf119 C14orf132 C19orf53 C1QBP C21orf58 CA14 CACYBP CADM1 CADPS CALD1 CALM1 CALM3 CALR CALU CAMK2N1 CAMLG CAMSAP2 CANX CAP1 CAPRIN1 CAPZB CASC3 CASD1 CASK CASP3 CAST CBL CCDC107 CCDC112 CCDC167 CCDC186 CCDC28B CCDC34 CCDC47 CCDC50 CCDC66 CCDC82 CCDC85B CCDC88A CCDC90B CCN1 CCNA2 CCNB1 CCNB1IP1 CCNB2 CCND1 CCND2 CCNG1 CCNG2 CCNI CCNT2 CCSER2 CCT3 CCT4 CCT5 CCT6A CCT7 CCT8 CD200 CD2AP CD320 CD46 CD63 CD81 CD9 CD99 CDC123 CDC20 CDC42 CDCA4 CDCA7 CDCA7L CDH1 CDH11 CDH2 CDH6 CDK1 CDK13 CDK2AP1 CDK4 CDK5R1 CDK6 CDKN1B CDKN1C CDKN2D CDKN3 CDON CDT1 CDV3 CELF1 CELF2 CELF3 CELF4 CELF5 CELSR2 CENPE CENPF CENPH CENPK CENPM CENPN CENPU CENPW CENPX CEP15 CEP170 CEP290 CEP350 CERS6 CFAP36 CHAF1A CHCHD10 CHCHD3 CHD2 CHD3 CHD4 CHD6 CHD7 CHD8 CHD9 CHEK1 CHMP1B CHMP2B CHMP5 CIAO2B CIB1 CIRBP CKAP2 CKB CKS1B CKS2 CLASP2 CLCN3 CLDN6 CLDN7 CLIC1 CLIP1 CLIP3 CLNS1A CLSPN CLTA CLTB CLU CMIP CMPK1 CMSS1 CMTM6 CNBP CNIH2 CNIH4 CNN2 CNN3 CNPY3 CNTFR CNTLN CNTNAP2 COA4 COA8 COL11A1 COL18A1 COL2A1 COL4A1 COL4A2 COMMD4 COMMD6 COPRS CORO1C COX17 COX20 COX5A COX7A2 COX7B CPE CPEB4 CPSF3 CRABP1 CRABP2 CREB1 CRIP2 CRMP1 CRTAP CSE1L CSNK1A1 CSNK1E CSNK2A1 CSRNP3 CSRP2 CSTB CTDSPL CTNNAL1 CTNNBIP1 CTNND2 CTPS1 CTSC CTSD CTSV CXADR CXXC4 CXXC5 CYBA CYC1 CYCS CYFIP2 CYP1B1 CYTH2 DAAM1 DACH1 DAPL1 DAZAP1 DBF4 DBI DBN1 DCAF13 DCAF5 DCAF7 DCBLD2 DCC DCLK1 DCP2 DCTD DCTN1 DCTN2 DCTN3 DCTPP1 DCX DCXR DDAH2 DDB2 DDIT4 DDOST DDR1 DDX17 DDX21 DDX24 DDX39A DDX5 DDX54 DDX6 DEK DESI2 DGCR6L DHCR7 DHFR DHPS DHX36 DIAPH2 DICER1 DIXDC1 DKC1 DLGAP4 DLGAP5 DLK1 DLL3 DLX5 DMAC1 DMKN DMTF1 DNAJA1 DNAJB6 DNAJC1 DNAJC19 DNAJC2 DNAJC21 DNER DNMT1 DNMT3B DNPH1 DOCK7 DPPA4 DPYSL2 DPYSL3 DPYSL5 DSC2 DSG2 DSP DST DTD1 DTYMK DUT DYNC1H1 DYNC1I2 DYNC1LI1 DYNC1LI2 DYNC2I1 DYNLL1 DYNLRB1 DYNLT1 EBNA1BP2 EBPL ECH1 ECHS1 ECI1 ECI2 ECT2 EEF1A1 EEF1A2 EEF1B2 EEF1D EEF1E1 EEF2 EFHD2 EFNA5 EFNB2 EFNB3 EGFL7 EGR1 EI24 EID1 EIF1 EIF1B EIF2AK4 EIF2S3 EIF3A EIF3B EIF3D EIF3E EIF3F EIF3G EIF3I EIF3K EIF3L EIF3M EIF4B EIF4EBP1 EIF4G1 EIF4G2 EIF4G3 EIF5A EIF6 ELAVL2 ELAVL3 ELAVL4 EMC6 EMG1 EML4 EMP2 EMX2 ENAH ENO1 ENO2 ENSA EPB41 EPB41L2 EPC1 EPCAM EPHA4 EPM2AIP1 EPN2 EPRS1 ERBB2 ERG28 ERH ERI3 ERP29 ETFB ETNK1 EVA1B EVL EXOC5 EXOSC5 EXOSC7 EXOSC8 EXTL2 EZH2 EZR FAAP20 FADS2 FAM107B FAM133B FAM162A FAM174C FAM177A1 FAM204A FAM219B FAM229B FAM89B FANCD2 FANCI FARP1 FAT1 FAU FBL FBN2 FBXO11 FBXO17 FBXO2 FBXO21 FBXO5 FBXW11 FDFT1 FEN1 FERMT2 FEZ1 FGD4 FGFBP3 FGFR1 FHL1 FIGN FKBP10 FKBP1A FKBP4 FLNA FLNB FLRT3 FNBP1L FNDC3A FOS FOXG1 FOXH1 FOXM1 FOXO3 FRA10AC1 FRAT2 FRMD4A FRYL FSCN1 FSD1L FSTL1 FTH1 FTL FUCA2 FUS FXYD5 FXYD6 FYN FZD2 FZD3 FZD5 FZD7 G3BP1 G6PC3 GABARAPL2 GADD45G GADD45GIP1 GALNT7 GAMT GANAB GAP43 GAPDH GAS1 GATAD2B GCAT GCHFR GCSH GDAP1 GDAP1L1 GDI1 GDI2 GET1 GET3 GGA2 GGCT GINS2 GJA1 GLCCI1 GLI3 GLO1 GLRX3 GLRX5 GMNN GMPR2 GMPS GNAI2 GNAI3 GNAQ GNAS GNB1 GNB2 GNG3 GNG4 GNG5 GNL3 GNPNAT1 GOLGA8A GOLGA8B GOPC GPATCH2L GPATCH4 GPBP1 GPC2 GPC3 GPI GPM6A GPX8 GRIA2 GRN GRTP1 GSE1 GSK3B GSTA4 GSTO1 GSTP1 GSTZ1 GTF2I GTPBP6 GTSE1 GUK1 GULP1 GXYLT1 GYG1 GYPC H1-10 H2AC25 H2AJ H2AX H2AZ1 H2AZ2 H3-3B H4C3 HADH HAGH HAPSTR1 HDAC1 HDAC2 HDAC5 HDDC2 HDGF HDGFL3 HEBP1 HEBP2 HECTD4 HELLS HERC1 HERC2 HES1 HES5 HES6 HINT1 HIPK2 HK1 HLA-A HLA-C HMBS HMG20B HMGA1 HMGA2 HMGB1 HMGB2 HMGB3 HMGCR HMGCS1 HMGN1 HMGN2 HMGN3 HMGN5 HMMR HMX1 HNRNPA0 HNRNPA1 HNRNPA2B1 HNRNPA3 HNRNPAB HNRNPD HNRNPF HNRNPM HOMER2 HOOK3 HP1BP3 HPS1 HSD17B10 HSD17B4 HSDL1 HSP90AA1 HSP90AB1 HSP90B1 HSPA13 HSPA4 HSPA5 HSPA8 HSPA9 HSPB1 HSPD1 HSPE1 IARS1 ICMT ID1 ID2 ID3 ID4 IDI1 IDS IFI27L2 IFITM2 IFITM3 IFRD2 IFT25 IFT81 IGDCC3 IGF1R IGF2BP1 IGF2BP2 IGF2BP3 IGFBP2 IGFBP5 ILF2 IMP3 IMPA2 IMPDH2 INA ING4 INSIG2 INSM1 INSR INTS6 IP6K2 IPO5 IQGAP2 IRF2BPL ISOC2 ISYNA1 ITGA6 ITGB3BP ITGB5 ITM2B ITM2C ITPA IVNS1ABP JADE1 JAKMIP2 JPT1 JUN JUND KANSL1 KAT6A KAT6B KATNBL1 KCNQ2 KDELR1 KDM1A KDM3A KDM4B KDM5B KDM6B KHDRBS1 KHDRBS3 KIAA0232 KIDINS220 KIF11 KIF1A KIF1B KIF20B KIF21A KIF22 KIF2A KIF3A KIF3B KIF5A KIF5B KIF5C KIFAP3 KLC1 KLF6 KLF7 KLHDC10 KLHL23 KLHL24 KLHL35 KLHL42 KLHL7 KMT2A KMT2C KMT2E KMT5B KNOP1 KNSTRN KPNA2 KPNB1 KRABD5 KRT18 KRT19 KRT8 L1TD1 LAGE3 LAMB1 LAMC1 LAMP1 LAMTOR1 LAMTOR4 LAP3 LAPTM4A LAPTM4B LARS1 LCOR LCORL LDHA LDHB LGR4 LHX2 LIG1 LIN28A LIN7C LITAF LMAN1 LMAN2 LMNB1 LMNB2 LNPK LPCAT1 LRIG1 LRP2 LSM2 LSM3 LSM4 LSM5 LSM6 LSR LTA4H LTBP1 LTN1 LUC7L LUC7L3 LUZP1 LY6E LYAR LYRM4 MAB21L1 MACF1 MACROH2A1 MAD2L1 MAD2L2 MAF MAGED1 MAGI1 MAGOH MAGOHB MAGT1 MAL2 MAN2A1 MAP1A MAP1B MAP1LC3A MAP1LC3B MAP2 MAP2K6 MAP3K13 MAP3K2 MAP4 MAP4K4 MAP6 MAP9 MAPK1 MAPK10 MAPK6 MAPK8 MAPKAPK3 MAPT MARCKS MARCKSL1 MARK3 MBD5 MBOAT2 MBTPS1 MCM2 MCM3 MCM4 MCM5 MCM6 MCM7 MCTS1 MCUR1 MDH1 MDH2 MDK MDN1 MEAF6 MED10 MED13 MEIS2 MEST METRN METTL9 MEX3A MFAP2 MFGE8 MGME1 MGST1 MIB1 MICOS10 MIDN MINDY2 MIS18A MIS18BP1 MKI67 MKRN1 MLEC MLLT11 MLST8 MMD MMS22L MND1 MORF4L2 MPHOSPH8 MPPED2 MPST MRE11 MRFAP1L1 MRPL11 MRPL12 MRPL13 MRPL14 MRPL15 MRPL17 MRPL20 MRPL23 MRPL3 MRPL34 MRPL37 MRPL4 MRPL42 MRPL51 MRPL54 MRPS12 MRPS15 MRPS16 MRPS2 MRPS26 MRPS27 MRPS34 MRPS7 MRTO4 MSH2 MSH6 MSI2 MSL1 MSMO1 MSN MT-ATP6 MT-CO1 MT-CO2 MT-CO3 MT-CYB MT-ND1 MT-ND2 MT-ND3 MT-ND4 MTA3 MTCH1 MTF2 MTHFD1L MTHFD2 MTX1 MXI1 MXRA7 MYBL2 MYCBP2 MYCN MYEF2 MYH9 MYL12A MYL9 MYO6 MYT1 MZT1 N4BP2L2 NAA50 NACA NANS NAP1L1 NARF NASP NAV1 NAXE NBEA NCAM1 NCAPD2 NCAPG NCBP3 NDFIP1 NDN NDRG4 NDUFA11 NDUFA5 NDUFAB1 NDUFB8 NDUFB9 NDUFS6 NDUFV2 NEDD4L NEDD8 NEFL NEFM NENF NET1 NF1 NHERF1 NHP2 NICOL1 NIFK NIPBL NKAIN4 NKTR NLRP1 NME1 NME4 NOB1 NOL4L NOLC1 NOP10 NOP53 NOP56 NOP58 NOTCH3 NOVA1 NOVA2 NPC2 NPDC1 NPM1 NPM3 NQO2 NR2F6 NR6A1 NRBP1 NRCAM NREP NRN1 NRXN1 NSD3 NSG1 NSG2 NSMCE4A NT5C NT5DC1 NT5DC2 NTHL1 NTPCR NUCB1 NUCKS1 NUCLEOLIN NUDC NUDCD2 NUDT1 NUDT15 NUDT3 NUDT5 NUF2 NUP37 NUSAP1 NUTF2 OCIAD2 ODF2L OGA OLFM1 OPTN ORC4 ORC6 OS9 OSBPL1A OSBPL8 OSTC OTX2 P3H4 P4HB PA2G4 PABPC1 PABPC4 PAFAH1B1 PAFAH1B2 PAFAH1B3 PAICS PAIP2 PAK2 PAK3 PALLD PANK3 PAPSS1 PARK7 PARP1 PAWR PAX6 PAXBP1 PBDC1 PBRM1 PBX1 PBX3 PCBD1 PCBP4 PCDH7 PCDHB2 PCLAF PCM1 PCMT1 PCMTD1 PCMTD2 PCNA PCNX4 PCSK1N PDCD2 PDIA3 PDIA4 PDIA6 PDK1 PDLIM1 PDLIM2 PDLIM5 PDPN PDS5B PEBP1 PEG10 PERP PFDN2 PFN1 PGAM1 PGAP1 PGD PGM1 PGM2L1 PGP PHACTR2 PHACTR4 PHB1 PHB2 PHC2 PHF14 PHF20L1 PHGDH PHKB PHPT1 PIAS1 PIH1D1 PIMREG PJA2 PKDCC PKIA PKP4 PLAAT3 PLCXD1 PLD3 PLEKHA1 PLEKHA3 PLEKHA8 PLEKHO1 PLIN2 PLIN3 PLK1 PLPP3 PLPPR3 PLS3 PLTP PLXDC2 PMAIP1 PMEL PMF1 PNISR PNKP PNMA1 PNPT1 PNRC1 PODXL POLD2 POLE4 POLR1D POLR2E POLR2F POLR2H POLR2I POLR2L POLR3G POLR3K POMP POP7 POU2F2 POU3F3 POU5F1 PPAT PPIA PPIB PPIF PPIH PPIL1 PPIP5K2 PPM1A PPME1 PPP1CA PPP1CB PPP1CC PPP1R1A PPP1R2 PPP2R3B PPP2R5E PPP3CA PPP3CB PPP4R3B PPT1 PRDM2 PRDX1 PRDX3 PRDX4 PRDX6 PRELID1 PREPL PRKAR1A PRKAR2A PRKAR2B PRKDC PRMT1 PRMT2 PRMT5 PRPF31 PRPS1 PRR13 PRRC2B PRRT2 PRSS23 PRTG PSAT1 PSD3 PSIP1 PSMA2 PSMA3 PSMA5 PSMB1 PSMB2 PSMB3 PSMB4 PSMB5 PSMB6 PSMC3 PSMC5 PSMD7 PSME2 PSMG1 PSPH PTBP1 PTBP2 PTBP3 PTEN PTGES3 PTGR1 PTMA PTMS PTN PTPN12 PTPN13 PTPRA PTPRD PTPRZ1 PTTG1 PUM2 PYCR1 QKI QPRT QSER1 R3HDM2 RAB11FIP1 RAB11FIP2 RAB13 RAB14 RAB18 RAB1A RAB2A RAB31 RAB34 RAB3GAP2 RAB6A RABEP1 RAC3 RACK1 RAD51AP1 RAF1 RAI14 RALGAPA1 RAN RANBP1 RARRES2 RARS1 RAX RB1CC1 RBBP7 RBFOX2 RBM12B RBM33 RBM39 RBM4 RBM5 RBM6 RBMS1 RBP1 RBPJ RBPMS RBPMS2 RCC2 RCN1 RCOR2 RERE REST REXO2 RFC1 RFC2 RFC4 RFC5 RFX3 RHOA RHOBTB3 RHOC RIDA RIOK3 RLF RMI2 RNASEH2C RND3 RNF187 RNF24 RNF44 RNMT RNPS1 RO60 ROR1 RPA1 RPA2 RPA3 RPAIN RPAP2 RPL10 RPL10A RPL11 RPL12 RPL13 RPL13A RPL14 RPL15 RPL17 RPL18 RPL18A RPL19 RPL21 RPL22 RPL22L1 RPL23A RPL24 RPL26 RPL27 RPL27A RPL28 RPL29 RPL3 RPL30 RPL32 RPL35 RPL35A RPL36 RPL36AL RPL39L RPL4 RPL41 RPL5 RPL6 RPL7 RPL7A RPL8 RPL9 RPLP0 RPLP1 RPLP2 RPS10 RPS12 RPS13 RPS14 RPS15 RPS15A RPS16 RPS17 RPS18 RPS19 RPS2 RPS20 RPS23 RPS24 RPS25 RPS27A RPS28 RPS29 RPS3 RPS3A RPS4X RPS4Y1 RPS5 RPS6 RPS7 RPS8 RPS9 RPSA RRAS2 RRBP1 RRM1 RRM2 RSBN1 RSF1 RSL1D1 RSRC2 RSRP1 RTCB RTF1 RTL8C RTN1 RTN3 RTN4 RTRAF RUFY2 RUFY3 RUNX1T1 RUVBL1 RUVBL2 RYBP S100A10 S100A11 S100A13 SACS SAE1 SALL2 SALL4 SAP18 SAP30 SARAF SAT1 SAT2 SATB1 SAV1 SBK1 SCAMP1 SCARB2 SCD SCG3 SCG5 SCOC SCRN1 SDK2 SEC11A SEC11C SEC14L1 SEC61G SEC62 SECISBP2 SELENOH SELENOP SELENOW SEM1 SEMA5A SENP7 SEPHS1 SERBP1 SERF2 SERINC1 SERINC3 SERP1 SERPINF1 SERPINH1 SESN3 SESTD1 SET SETBP1 SETD5 SEZ6L2 SF3A3 SF3B5 SFRP1 SFRP2 SFSWAP SFXN1 SGO1 SGO2 SH3BGRL3 SH3GLB1 SHC1 SHISA2 SHMT2 SHPRH SHROOM3 SINHCAF SIVA1 SIX6 SKIL SLC16A1 SLC1A5 SLC22A17 SLC25A29 SLC25A3 SLC25A36 SLC25A37 SLC25A39 SLC25A5 SLC25A6 SLC29A1 SLC2A1 SLC2A3 SLC38A1 SLC39A1 SLC39A6 SLC3A2 SLC44A1 SLC4A7 SLC7A8 SLC8A1 SLIRP SLU7 SMARCA5 SMARCAD1 SMARCC2 SMARCD1 SMARCD2 SMARCE1 SMC2 SMC4 SMCO4 SMIM14 SMIM19 SMS SNAPC3 SND1 SNRNP25 SNRNP27 SNRPA SNRPA1 SNRPB SNRPC SNRPD1 SNRPD2 SNRPD3 SNRPE SNRPF SNRPG SNRPN SNU13 SNX17 SNX5 SOBP SOD1 SORBS2 SOX11 SOX2 SOX4 SPAG9 SPARC SPART SPATS2L SPEN SPIN1 SPINT1 SPINT2 SPOCK1 SPSB3 SPTAN1 SQLE SREBF2 SRGAP3 SRM SRPK2 SRRM4 SRRT SRSF2 SRSF3 SRSF5 SRSF7 SRSF9 SSB SSBP1 SSBP2 SSBP3 SSBP4 SSNA1 SSR3 SSRP1 ST13 STARD3NL STAU2 STIP1 STK26 STMN1 STMN2 STMN4 STMP1 STOML2 STRBP STX7 STXBP1 SUCLG2 SUGP2 SUMO3 SUPT20H SURF4 SV2A SVBP SYF2 SYNE2 SYP SYPL1 SYT1 SYT11 TACC3 TAF7 TAGLN TAGLN3 TALDO1 TAOK1 TAX1BP1 TCAF1 TCEA1 TCEAL4 TCEAL7 TCF25 TCF4 TCF7L1 TCF7L2 TCOF1 TDG TEAD2 TECR TERF1 TERF2IP TGFBR1 TGIF1 TGIF2 THOC6 THOC7 THRAP3 THY1 THYN1 TIA1 TIMCC TIMELESS TIMM13 TIMP1 TIPRL TJP1 TK1 TKT TLCD3B TLE1 TLE5 TLN1 TM7SF3 TMA16 TMA7 TMBIM6 TMED1 TMEM106B TMEM126B TMEM132A TMEM141 TMEM147 TMEM14B TMEM14C TMEM179B TMEM223 TMEM230 TMEM256 TMEM59 TMEM98 TMF1 TMSB10 TMSB15A TMSB4X TNFRSF12A TNKS TNNT1 TNPO1 TNRC6A TNRC6B TNRC6C TOMM22 TOMM40 TOMM7 TOP1 TOP2A TOP2B TOX3 TP53 TP53BP1 TP53I11 TPBG TPM1 TPM2 TPT1 TPX2 TRA2A TRAM1 TRAP1 TRAPPC2L TRAPPC6A TRH TRIAP1 TRIM13 TRIM2 TRIM28 TRIM33 TRIM71 TRIM8 TRIP12 TRIP6 TRMT112 TRPM3 TSG101 TSPAN13 TSPAN6 TSPYL1 TSPYL4 TSR1 TTC3 TTLL7 TTYH1 TUBA1A TUBA1B TUBA1C TUBB2A TUBB2B TUBB4B TUBB6 TUBGCP4 TUFM TULP4 TUSC3 TUT4 TXNDC12 TXNDC17 TXNIP TYMS TYRO3 TYW3 UACA UBA1 UBA52 UBA6 UBAC2 UBB UBC UBE2B UBE2C UBE2D1 UBE2E3 UBE2H UBE2N UBE2S UBE2T UBE3A UBN2 UBQLN1 UBXN4 UBXN7 UCHL1 UFC1 UFM1 UGCG UGP2 UNG UPP1 UQCC2 UQCC3 UQCRC1 UQCRH URI1 USO1 USP1 USP11 USP22 USP3 USP33 USP44 USP47 UTP18 UTRN VAMP2 VANGL2 VAPA VASP VAT1 VBP1 VCAN VCL VCP VEGFA VEZF1 VEZT VIM VPS13C VPS28 VPS35 VRK1 WASF1 WASF2 WDHD1 WDR1 WDR18 WDR43 WDR77 WDR82 WEE1 WNK3 WSB1 WWC2 XBP1 XPO1 XPR1 XRCC5 XRCC6 YAP1 YARS1 YBX1 YBX3 YIPF3 YIPF4 YLPM1 YME1L1 YPEL1 YPEL3 YPEL5 YTHDC1 YWHAG YWHAH YWHAQ YWHAZ ZBED11 ZBED5 ZBTB10 ZBTB20 ZC2HC1A ZC3H13 ZC3H6 ZDHHC12 ZEB1 ZFHX3 ZFHX4 ZFP36L1 ZFP36L2 ZFP90 ZFR ZIC2 ZKSCAN1 ZMIZ1 ZMYM2 ZNF148 ZNF254 ZNF292 ZNF33A ZNF397 ZNF428 ZNF431 ZNF445 ZNF451 ZNF462 ZNF511 ZNF532 ZNF581 ZNF609 ZNF618 ZNF638 ZNF644 ZNF652 ZNF664 ZNF738 ZNF91 ZNRF1 ZSCAN18 ZSWIM6 ZWINT ZYG11B

Column: 13287_2025_4843_MOESM6_ESM.xlsx-c14-Genes
Genes (1254): ABCD4 ABI2 ABRACL ACAP2 ACAT2 ACLY ACOT7 ACTB ACTG1 ADD1 ADGRL3 ADGRV1 ADH5 ADI1 ADISSP ADNP ADRM1 AFF4 AGO3 AGTRAP AHCY AHI1 AIF1L AKAP13 AKAP17A AKAP8L AKAP9 AKR1A1 AKR1B1 AKT2 AKT3 ALDH9A1 ALPL ANKLE2 ANKRD12 ANKRD26 ANTKMT ANXA2 AP1M2 AP2M1 AP2S1 APEX1 APOC1 APOE APRT ARF5 ARFGAP3 ARFGEF1 ARGLU1 ARHGAP21 ARHGAP5 ARID1B ARID2 ARID3A ARID4A ARL2 ARL4A ARPC2 ARPC4 ARPC5L ASCC3 ASH1L ASPM ASXL1 ATAD2 ATAD5 ATF2 ATF7IP ATG12 ATG4B ATIC ATM ATN1 ATP13A3 ATP1B3 ATP5F1A ATP5F1B ATP5F1D ATP5F1E ATP5MC1 ATP5MC3 ATP5PO ATP6AP2 ATP6V0B ATRAID ATRX ATXN10 ATXN2 ATXN3 AURKAIP1 BABAM1 BANF1 BASP1 BAX BAZ2B BBIP1 BBX BCAP31 BCL11A BDH2 BDP1 BEX1 BIRC6 BKGD BLTP1 BNIP3L BOD1L1 BPTF BRAF BRD9 BRWD1 BRWD3 BSG BTF3 BTG3 BUD23 BZW2 C15orf40 C1QBP CACYBP CALM1 CALM2 CALR CAND1 CAPRIN1 CAPZB CARHSP1 CASC3 CASK CBR4 CCDC14 CCDC50 CCDC66 CCDC82 CCDC85B CCDC88A CCNB1IP1 CCND2 CCNG1 CCNG2 CCNK CCNL1 CCNL2 CCNT2 CCP110 CCT2 CCT3 CCT5 CCT6A CCT7 CCT8 CD24 CD320 CD46 CD47 CD63 CD81 CD9 CDC123 CDC42BPA CDK1 CDK12 CDK13 CDK2AP1 CDK4 CDK5RAP2 CDK5RAP3 CDK6 CDKN3 CDON CDT1 CEMIP2 CENPC CENPE CENPF CENPV CENPX CEP290 CEP350 CEP57 CEP78 CETN2 CFAP97 CFDP1 CFL1 CHAF1A CHD2 CHD6 CHD9 CHML CHURC1 CIRBP CKAP2 CKAP5 CLDN6 CLDN7 CLIC1 CLIP1 CLPTM1L CLU CMPK1 CMTM6 CNIH4 CNN2 CNOT4 CNPY2 CNPY3 COL11A1 COL18A1 COL2A1 COMMD4 COPA COX4I1 COX5A COX6A1 COX7C COXFA4 CRABP1 CRB2 CRBN CRMP1 CRYZL1 CSE1L CSNK2A1 CTBP2 CTDSPL2 CTNNAL1 CTNNB1 CTNNBIP1 CTPS1 CTSC CTSD CUL3 CUL5 CUTA CUX1 CWC15 CWC22 CXADR CYB5A CYBA CYC1 CYCS CYP1B1 CYTH2 DAAM1 DAPL1 DAZAP1 DBI DCAF13 DCTN2 DCTPP1 DDAH2 DDB2 DDOST DDT DDX17 DDX18 DDX21 DDX24 DDX3Y DDX5 DESI2 DHCR24 DHCR7 DIDO1 DLG1 DLGAP5 DLK1 DMKN DMTF1 DNAJB1 DNAJB14 DNMT3B DOCK7 DPPA4 DPYSL3 DSEL DSP DST DTWD1 DUT DYNC1LI2 DYNC2H1 DYNC2I1 DYNLT1 DYRK1A DYRK2 EBP EBPL ECHS1 EEA1 EEF1A1 EEF1B2 EEF1D EEF1E1 EEF2 EFHD2 EHMT1 EHMT2 EI24 EIF1AX EIF3A EIF3F EIF3I EIF3K EIF3L EIF4A1 EIF4A2 EIF4EBP1 EIF4G3 EIF5 EIF5A EIF6 ELOC ELP2 ELP4 EMC2 EMC6 EML4 ENO1 ENO2 ENTPD4 EPC1 EPCAM EPM2AIP1 EPN2 ERBIN ERG28 ERP29 ETNK1 EXOSC3 EXOSC5 EXOSC7 EZH2 FABP5 FABP7 FADS1 FAM229B FAM50A FAR1 FARP1 FASN FAT1 FAT3 FBL FBLN1 FDFT1 FDPS FEN1 FGFR1 FIBP FIGN FKBP1A FKBP3 FKBP8 FMNL2 FMR1 FNBP4 FNDC3A FOS FOXH1 FOXP1 FRA10AC1 FRAT2 FRMD4A FRYL FTH1 FTL FUBP1 FXR1 FXYD5 FXYD6 FZD2 FZD7 G2E3 G3BP2 GADD45GIP1 GAPDH GATAD1 GATAD2B GCC2 GCSH GDF11 GDI1 GET3 GFPT1 GGA1 GGCT GINS2 GLCCI1 GLI3 GLO1 GLRX3 GNAI2 GNPAT GOLGA2 GOLGA4 GOLGA8B GOLGB1 GON4L GOSR2 GPATCH2 GPATCH2L GPATCH4 GPBP1 GPBP1L1 GPC3 GRN GRTP1 GSE1 GSTO1 GSTP1 GTF2H2 GTF2I GTSE1 GULP1 H1-0 H1-2 H2AX H2AZ1 H3-3A H4C3 HACD3 HAUS1 HDAC7 HDGFL3 HELZ HERC2 HERC4 HES1 HES4 HIBCH HIPK1 HIPK2 HLA-C HLTF HMGA1 HMGA2 HMGB2 HMGB3 HMX1 HNRNPA1 HNRNPA2B1 HNRNPAB HNRNPD HNRNPDL HNRNPF HNRNPH1 HNRNPM HNRNPR HNRNPU HOMER2 HOOK3 HP1BP3 HPS4 HSD17B10 HSP90AA1 HSP90AB1 HSP90B1 HSPA8 HSPD1 HSPE1 IAH1 IBTK ICE2 ID1 ID4 IFI27L2 IFITM3 IFRD2 IFT20 IFT22 IFT27 IFT38 IFT81 IGDCC3 IGF2BP2 IGFBP2 ILF2 IMP3 IMPA2 IMPDH2 INSIG2 INTS6 INTU IREB2 IRF2BP2 ISOC2 ITGB1BP1 ITGB5 IVNS1ABP JAG1 JARID2 JPT1 JTB JUN JUND KANSL1 KAT6A KCTD3 KDELR1 KDM4B KDM5A KDM6B KIAA0232 KIAA0319L KIAA1958 KIDINS220 KIF2A KIF3A KIF5B KLC1 KLF3 KLHDC8B KLHL24 KMT2C KMT2E KNSTRN KRT18 KXD1 L1TD1 LAMB1 LAMTOR1 LAMTOR3 LAPTM4A LAPTM4B LARP4 LCMT1 LCOR LCORL LDHA LDHB LENG8 LGR4 LIG3 LIN28A LITAF LMAN2 LPCAT1 LPP LRP2 LRP6 LRRC75A LSM10 LSM2 LSM4 LTBP4 LUC7L LUC7L3 LY6E LYAR LYPLA1 MAB21L1 MACF1 MACROH2A1 MAD2L2 MAF MAL2 MANF MAP3K2 MAP9 MAPK10 MARCKSL1 MARK3 MBTPS1 MCM3 MCM4 MCM5 MCM6 MCM7 MDH1 MDH2 MDK MDM2 MDM4 MEAF6 MED13 MED13L MED6 MEIS2 MFGE8 MFHAS1 MGST1 MIB1 MICU1 MIS18BP1 MKI67 MKLN1 MLEC MLF2 MLLT10 MMS22L MNAT1 MOB1A MORF4L2 MPDZ MRPL11 MRPL12 MRPL15 MRPL20 MRPL22 MRPL28 MRPL3 MRPL32 MRPL37 MRPL41 MRPL42 MRPL51 MRPS12 MRPS15 MRPS2 MRPS26 MRPS27 MRPS34 MRPS7 MSI1 MSI2 MSL1 MT-ATP6 MT-CO1 MT-CO2 MT-CO3 MT-CYB MT-ND1 MT-ND2 MT-ND3 MT-ND4 MT-ND5 MTCH1 MTCH2 MTF2 MTHFD2 MXI1 MYBL2 MYEF2 MYL9 MYO6 MYSM1 N4BP2 N4BP2L2 NAA25 NASP NAXE NBEA NCBP3 NCKAP1 NDUFA6 NDUFAB1 NDUFB10 NDUFB11 NDUFB3 NDUFB9 NDUFC1 NDUFC2 NDUFS6 NDUFS8 NDUFV2 NDUFV3 NECTIN2 NEMF NES NF1 NFAT5 NHLRC2 NHLRC3 NHP2 NIPBL NKTR NME1 NME4 NOAZFP NOB1 NOP56 NOVA1 NPC2 NPEPPS NPM1 NPM3 NR2F1 NR2F2 NR6A1 NRIP1 NSD1 NSD2 NSD3 NT5DC2 NTHL1 NUDT1 NUDT4 NUDT5 NUF2 NUFIP2 NUMA1 NUP58 NUSAP1 NUTF2 OAZ1 OBSL1 OCIAD2 ODF2L OGA OGT OPA1 OSTC OXSR1 P4HA1 P4HB PA2G4 PABPC1 PAFAH1B1 PAFAH1B3 PAICS PAK1IP1 PALLD PANK3 PAPOLA PARD3 PARK7 PARP1 PAX6 PAXBP1 PBDC1 PBRM1 PCDH7 PCDH9 PCLAF PCM1 PCMT1 PCMTD1 PCMTD2 PCNA PCNX4 PDCD2 PDCD4 PDCD5 PDCD6IP PDHB PDIA3 PDIA6 PDK1 PDLIM1 PDLIM5 PDPN PDS5A PDS5B PEBP1 PFN1 PGAM1 PGAP1 PGD PGK1 PGRMC1 PHB1 PHB2 PHF14 PHF20L1 PHF21A PHF3 PHGDH PHIP PIAS1 PIAS2 PIK3C2A PIK3R1 PIM3 PJA2 PKN2 PKP4 PLAAT3 PLCXD1 PLEKHA5 PLEKHA8 PLEKHJ1 PLXDC2 PMAIP1 PMEL PMF1 PNISR PNRC1 PODXL POGZ POLD2 POLR1D POLR2B POLR2E POLR2F POLR2H POLR3G POLR3K POMP POP7 POU5F1 PPA1 PPIA PPIB PPIH PPIL1 PPM1G PPP1CA PPP1CB PPP1CC PPP1R14B PPP1R9A PPP2R5E PPP4R2 PPP4R3A PPP4R3B PPP6R3 PRDX1 PRDX2 PRDX4 PRELID1 PREPL PRKAA2 PRKAR1A PRMT1 PRMT2 PRP4K PRPF38B PRRC2B PRRT2 PRSS23 PSAT1 PSIP1 PSMA2 PSMA5 PSMA7 PSMB1 PSMB2 PSMB3 PSMB5 PSMB6 PSMC3 PSMC5 PSMD1 PSMD2 PSMD7 PSMG1 PTAR1 PTBP2 PTBP3 PTEN PTK2 PTMA PTN PTP4A1 PTPN13 PTPN2 PTTG1 PUM2 PUM3 PURB PUS7L PYCR1 QKI R3HDM2 RAB11FIP2 RAB13 RAB21 RAB31 RAB34 RABAC1 RABGAP1 RAC1 RAC3 RACK1 RAD21 RALA RALGPS2 RAN RANBP1 RANBP2 RARRES2 RASAL2 RASSF8 RAX RB1CC1 RBBP6 RBM12B RBM25 RBM26 RBM3 RBM33 RBM39 RBM4 RBM42 RBM5 RBM6 RBMS1 RBPJ RBPMS RERE REST REV3L RFC2 RFX3 RHOBTB3 RICTOR RIF1 RIMKLB RMI2 RNASEH1 RND2 RNF5 RNMT RO60 ROR1 RPAP2 RPAP3 RPL10 RPL10A RPL11 RPL12 RPL13 RPL14 RPL15 RPL18 RPL18A RPL19 RPL22L1 RPL28 RPL29 RPL3 RPL4 RPL5 RPL7 RPL7A RPL8 RPL9 RPLP0 RPLP1 RPN1 RPN2 RPS10 RPS12 RPS13 RPS14 RPS16 RPS19BP1 RPS2 RPS23 RPS27A RPS27L RPS3 RPS3A RPS4X RPS4Y1 RPS5 RPS6 RPS7 RPS9 RPSA RRM1 RRP36 RSF1 RSRC2 RSRP1 RTCB RTN3 RTN4 RTRAF RUFY3 RYK S100A10 SACS SAFB SAFB2 SALL4 SAT1 SAT2 SCAF11 SCG5 SEC11A SEC11C SEC22B SEC23A SEC31A SELENOW SENP6 SEPHS1 SERBP1 SERPINH1 SESN3 SET SETD2 SETD5 SETX SF3A3 SF3B1 SF3B5 SFRP1 SFRP2 SGO2 SHMT2 SHPRH SINHCAF SIVA1 SKIC3 SLC16A1 SLC1A5 SLC25A1 SLC25A11 SLC25A29 SLC25A3 SLC25A36 SLC25A37 SLC25A39 SLC25A5 SLC25A6 SLC29A1 SLC33A2 SLC39A1 SLC4A7 SLC5A3 SLIRP SMAD2 SMAD4 SMARCE1 SMC4 SMC5 SMCHD1 SMG1 SMNDC1 SNAPC3 SNF8 SNRNP25 SNRPA SNRPA1 SNRPB SNRPC SNRPD1 SNRPF SNRPN SNU13 SON SORBS2 SOX2 SPAG16 SPAG9 SPATS2 SPCS1 SPCS2 SPEN SPG7 SPTAN1 SQLE SREK1 SREK1IP1 SRGAP3 SRM SRP54 SRRM1 SRRM2 SRSF11 SRSF2 SRSF3 SRSF5 SRSF7 SS18L2 SSBP1 SSBP2 SSR1 SSR2 SSR3 SSR4 SSRP1 SSU72 STIP1 STOML2 STRAP SUB1 SUCO SUGP2 SUMO2 SUN1 SUPT16H SUPT20H SUPT4H1 SURF2 SUZ12 SYNE2 SYPL1 TAF1D TAF9 TAGLN TALDO1 TAOK1 TASOR TAX1BP1 TBC1D5 TBCB TBL1X TBL1XR1 TCF12 TCF25 TCF4 TEAD1 TECR TERF1 TFDP2 THOC2 THOC7 THY1 TIA1 TIAL1 TIMCC TIMM13 TIMM17B TIMP1 TKT TLE4 TMBIM6 TMED1 TMED2 TMEM141 TMEM147 TMEM14C TMEM160 TMEM259 TMEM50A TMEM97 TMF1 TMPO TNKS TNKS2 TNNT1 TNRC6A TNRC6B TOMM20 TOMM22 TOMM40 TOP2A TOR1AIP2 TOX4 TP53BP1 TP53BP2 TPI1 TPM2 TPM3 TPT1 TPX2 TRA2A TRAP1 TRIM44 TRIM71 TRIP11 TRIP12 TRPM3 TTC14 TTC17 TTC3 TTYH3 TUBA1B TUBA1C TUBB TUBB2A TUBB2B TUFM TULP4 TUT4 TXN TXNDC12 TXNDC17 TXNIP UBA52 UBA6 UBB UBE2B UBE2C UBE2O UBE2R2 UBN2 UBR5 UCHL1 UGP2 UNG UPF2 UQCRFS1 UQCRH URI1 USP16 USP33 USP34 USP44 USP46 USP47 USP8 UTRN VCAN VCL VDAC2 VEGFA VEGFB VEZT VIM VKORC1 VPS13A VPS13C VPS36 WDFY2 WDR1 WDR48 WDR73 WSB1 XPO1 XRCC5 XRCC6 XRN2 YAP1 YBX1 YBX3 YEATS2 YIPF4 YPEL1 YTHDC1 YTHDF2 YWHAB YWHAQ ZBED11 ZBTB10 ZC3H14 ZEB1 ZEB2 ZFC3H1 ZFHX4 ZFP36L2 ZFYVE16 ZHX1 ZKSCAN1 ZMAT3 ZMYM2 ZMYM3 ZNF146 ZNF148 ZNF207 ZNF292 ZNF397 ZNF43 ZNF431 ZNF451 ZNF518A ZNF532 ZNF581 ZNF608 ZNF638 ZNF644 ZNF721 ZNF791 ZNF84 ZNF91 ZNRF1 ZRANB2 ZSCAN18

Column: 13287_2025_4843_MOESM6_ESM.xlsx-c15-Genes
Genes (1476): AAK1 AASDHPPT ABHD14A ABRACL ACAP3 ACAT2 ACLY ACSL4 ACTN1 ACVR2A ADAM10 ADD2 ADD3 ADGRG1 ADH5 ADRM1 AFAP1 AFDN AFF4 AGO1 AGO3 AGTRAP AHCY AIF1L AKAP6 AKAP9 AKIRIN1 AKR1A1 AKR1B1 AKT3 ALDH7A1 ALDH9A1 ALKBH7 ALPL ALYREF AMD1 AMER2 ANAPC11 ANK2 ANKRD11 ANKRD12 ANKRD36C ANKRD50 ANP32E ANTXR2 ANXA11 AP1M2 AP2M1 AP2S1 APC APLP1 APLP2 APOC1 APOE APRT ARHGAP21 ARHGEF7 ARID1A ARID1B ARID2 ARID4B ARIH1 ARK2C ARL2 ARL4A ARL4C ARL6IP5 ARMCX3 ARPC5 ARPC5L ARRDC3 ASAP2 ASB8 ASH1L ASPM ATAT1 ATCAY ATF7IP ATIC ATL1 ATOH7 ATP1A1 ATP1A2 ATP1B3 ATP5F1D ATP5F1E ATP5MC1 ATP5MK ATP6V0A1 ATP6V0B ATP6V1G1 ATP9A ATRAID ATRX ATXN7L3B AURKAIP1 AURKB AUTS2 B2M BANF1 BASP1 BAX BAZ1A BAZ2B BCAM BCAT1 BCL11A BCL2L12 BCL7A BEX1 BEX2 BEX3 BEX4 BICD1 BIRC5 BLCAP BLVRB BMERB1 BMPR2 BNIP3L BOD1 BRAF BRD1 BRI3 BRSK2 BST2 BTF3 BTG1 BTG2 BUB1B BUB3 C14orf132 C1QBP C1QL1 C5orf24 CACNA1A CACNA2D1 CACYBP CADM1 CADM2 CADPS CALCOCO1 CALD1 CALM2 CALR CALY CAMK2N1 CAMSAP1 CAPRIN1 CARHSP1 CASD1 CASK CASP3 CBFA2T2 CBLB CBR4 CCDC112 CCDC167 CCDC50 CCDC88A CCDC90B CCN1 CCNA2 CCNB1 CCNB2 CCNC CCNG1 CCNG2 CCNI CCSER2 CCT3 CCT4 CCT5 CCT7 CCT8 CD200 CD24 CD2AP CD320 CD47 CD81 CD9 CD99 CDC123 CDC20 CDC42 CDCA4 CDCA7 CDH1 CDH2 CDH7 CDK1 CDK4 CDKN1C CDKN2D CDKN3 CDS2 CDT1 CDV3 CELF2 CELF3 CELF4 CELSR2 CENPE CENPF CENPH CENPK CENPM CENPN CENPW CENPX CEP15 CEP170 CEP85L CERS6 CHAF1A CHCHD10 CHCHD3 CHD3 CHD4 CHD7 CHD9 CHEK1 CHMP1B CHMP5 CHN1 CHRNA3 CILK1 CIRBP CKAP4 CKB CKS1B CKS2 CLASP1 CLASP2 CLDN5 CLDN6 CLDN7 CLIC1 CLK1 CLNS1A CLSPN CLTA CMBL CMIP CNBP CNN2 CNTFR CNTN2 CNTNAP2 COA1 COA4 COL11A1 COL18A1 COL2A1 COL4A1 COLGALT2 COMMD3 COMMD4 COPA COPRS COPS6 COX20 COX5A COX7A2 CPE CPEB4 CPLX2 CRABP1 CRABP2 CREB1 CRIP2 CRIPT CRMP1 CRTAP CRYBG3 CSE1L CSNK1E CSRNP3 CSRP2 CST3 CTNNAL1 CTNNBIP1 CTNND2 CTSC CTSD CTSV CTTNBP2NL CXADR CXCR4 CXXC4 CXXC5 CYB5A CYBA CYC1 CYP1B1 CYTH2 DAAM1 DACH1 DAPL1 DAZAP1 DAZAP2 DBI DBN1 DCAF7 DCC DCP2 DCPH1 DCTN1 DCTN3 DCTPP1 DCX DDAH2 DDB2 DDOST DDR1 DDX21 DDX24 DDX39A DDX5 DDX54 DEK DESI2 DHCR24 DHCR7 DHFR DHX36 DIAPH2 DICER1 DIP2C DKC1 DKK3 DLGAP4 DLGAP5 DLK1 DLL3 DMKN DMXL2 DNAJA1 DNMT1 DNMT3B DNPH1 DOCK7 DPPA4 DPYSL2 DPYSL3 DPYSL4 DPYSL5 DSEL DSG2 DSP DST DTYMK DUSP1 DUT DYNC1H1 DYNC1I2 DYNC1LI1 DYNC1LI2 DYNLT1 DYNLT3 EBF1 EBF3 EBNA1BP2 EBP ECH1 ECI1 ECT2 EEF1A1 EEF1B2 EEF1D EEF1E1 EEF2 EGFL7 EHBP1 EI24 EID1 EIF1 EIF2AK4 EIF2S2 EIF3A EIF3B EIF3D EIF3F EIF3G EIF3I EIF3K EIF3M EIF4B EIF4EBP1 EIF4G2 EIF4G3 EIF5A ELAVL2 ELAVL3 ELAVL4 ELF2 ELP4 EMG1 ENAH ENO1 ENO2 EPB41 EPB41L3 EPC1 EPCAM EPHB2 ERBB2 ERG28 ERI3 ERP29 ETFB ETNK1 EVL EXOC5 EXOSC7 EXOSC8 EZR FABP7 FAM107B FAM174C FAM89B FANCD2 FANCI FASN FAT1 FBL FBLN1 FBN2 FBXO11 FBXO17 FBXO2 FBXW7 FDPS FEN1 FERMT2 FEZ1 FGF2 FGF9 FGFBP3 FGFR1 FJX1 FKBP10 FKBP1A FKBP4 FKBP8 FLNA FNBP1L FNDC5 FOXH1 FRAT2 FRMD4A FRRS1L FRYL FSCN1 FSD1L FSTL1 FTH1 FTL FXYD5 FXYD6 FYN FYTTD1 FZD2 FZD5 FZD7 G3BP1 G6PC3 GABARAPL2 GABRB3 GADD45A GADD45G GADD45GIP1 GAP43 GAPDH GAS1 GCHFR GCSH GDAP1 GDF11 GDI1 GGCT GINS2 GJA1 GKAP1 GLI3 GLO1 GLRX GLRX5 GMNN GMPR2 GNAS GNB1 GNG2 GNG3 GNG4 GNPNAT1 GPATCH2L GPATCH4 GPC2 GPC3 GPC4 GPM6A GPM6B GPR161 GPX4 GPX8 GRIA2 GRTP1 GSE1 GSK3B GSTA4 GSTO1 GSTP1 GTF2I GTSE1 H2AC25 H2AX H2AZ1 H3-3A H3-3B H4C3 HAGH HDAC2 HDAC9 HDGFL3 HEBP1 HECTD4 HELLS HERC1 HERC4 HERPUD1 HES1 HES6 HEY1 HIF1A HIPK2 HLA-A HLA-C HMGA1 HMGA2 HMGB2 HMGB3 HMGXB4 HMMR HNRNPA0 HNRNPA3 HNRNPD HNRNPDL HNRNPF HNRNPH3 HNRNPM HOMER3 HOOK3 HP1BP3 HSP90AB1 HSP90B1 HSPA13 HSPA5 HSPA8 HSPA9 HSPB1 HSPD1 HSPE1 ID1 ID3 ID4 IDS IER5 IFITM2 IFITM3 IFRD1 IGDCC3 IGF1R IGF2BP3 IGFBP5 IGLON5 ILF2 IMP3 IMPA2 IMPDH2 INA INSM1 INTU IPO5 IPO9 IQGAP2 IRGQ ISCA2 ISL1 ISOC2 ISYNA1 ITGA6 ITGB5 ITM2C IVNS1ABP JADE1 JAG1 JAKMIP2 JARID2 JPT1 JUN JUND KALRN KANSL1 KAT6A KAT6B KCNQ2 KDM1A KDM3A KDM4B KDM5B KDM6B KHDRBS3 KIDINS220 KIF11 KIF1A KIF1B KIF20B KIF21A KIF22 KIF3A KIF5A KIF5B KIF5C KIFAP3 KLC1 KLF12 KLF13 KLF6 KLF7 KLHL24 KLHL35 KLHL9 KMT2A KMT2C KMT2E KNOP1 KPNA2 KRABD5 KRT18 KRT19 KRT8 KXD1 L1CAM L1TD1 LAGE3 LAMTOR1 LAMTOR4 LAPTM4B LCA5 LCOR LCORL LDHA LDHB LEPROT LGR4 LIG1 LIMD2 LIN28A LITAF LNPK LOXL1 LRP12 LRP2 LSAMP LSM2 LSM3 LSM4 LSM5 LSR LTA4H LTBP1 LUC7L3 LY6E LYAR MAB21L1 MACF1 MACO1 MACROH2A1 MAD2L1 MAD2L2 MAGI1 MAL2 MAML3 MAN2A1 MAP1A MAP1B MAP1LC3A MAP1LC3B MAP2 MAP3K13 MAP4K4 MAP6 MAPK10 MAPK8 MAPKAPK3 MAPRE2 MARCKS MARCKSL1 MCM3 MCM4 MCM5 MCM6 MCM7 MCUR1 MDH1 MDH2 MDN1 MED13 MED17 MEIS1 METRN METTL5 MEX3A MFAP2 MFGE8 MGME1 MGST1 MIB1 MIDN MIMS2 MINDY2 MIS18A MKI67 MLEC MLLT11 MLLT3 MND1 MORF4L2 MPHOSPH8 MPRIP MRPL11 MRPL12 MRPL14 MRPL17 MRPL28 MRPL3 MRPL37 MRPL51 MRPS12 MRPS15 MRPS2 MRPS26 MRPS27 MRPS34 MRPS9 MRTO4 MSANTD4 MSH2 MSH6 MSI1 MSI2 MSMO1 MT-ND2 MT-ND3 MT-ND4L MT-ND5 MTA3 MTCH1 MTMR4 MTPN MXD4 MXI1 MXRA7 MYBL2 MYCBP2 MYEF2 MYH9 MYL12A MYL9 MYO10 MYO1B MYO6 MYO9A N4BP2L2 NAA50 NACA NANS NASP NBEA NCALD NCAM1 NCOA1 NCS1 NDRG4 NDUFAB1 NDUFB9 NDUFS6 NDUFV2 NEDD1 NEFL NEFM NELL2 NES NETO2 NEUROD1 NFASC NHERF1 NHLH1 NHP2 NICOL1 NIN NIPBL NKAIN4 NME1 NME4 NOB1 NOL4L NOP53 NOP56 NOP58 NOPCHAP1 NOTCH1 NOVA1 NOVA2 NPC2 NPDC1 NPM1 NPM3 NQO2 NR6A1 NRCAM NREP NRG1 NRIP1 NRN1 NRXN1 NSD3 NSMCE4A NT5DC1 NT5DC2 NTHL1 NUCKS1 NUCLEOLIN NUDC NUDT1 NUDT15 NUDT3 NUF2 NUP37 NUSAP1 OLFM1 ONECUT1 ONECUT2 ORAI2 ORC6 OS9 OSBPL1A OSBPL8 OSTC P4HB PA2G4 PABPC1 PAFAH1B1 PAICS PAIP2 PAK2 PAK3 PALLD PALM PANK3 PARK7 PARP1 PAWR PAX6 PAXBP1 PBRM1 PBX3 PCBP4 PCDHB2 PCDHGB6 PCLAF PCM1 PCMTD1 PCMTD2 PCNA PCNX4 PCSK1N PDCD2 PDHB PDIA3 PDIA4 PDIA6 PDK1 PDLIM1 PDLIM4 PDPN PERP PFKFB3 PFN1 PGAM1 PGAP1 PGD PGM2L1 PGP PHACTR2 PHB1 PHB2 PHC1 PHC2 PHF14 PHF20L1 PHGDH PHIP PHLDA1 PHPT1 PHYHIPL PIAS1 PIH1D1 PIK3R1 PIK3R3 PIMREG PIP4P2 PJA2 PKDCC PKIA PLAAT3 PLD3 PLEKHA1 PLEKHA8 PLEKHO1 PLIN3 PLK1 PLPPR3 PLS3 PLTP PLXNA3 PMEL PMF1 PNMA1 PNMA2 PNRC1 PODXL PODXL2 POLD2 POLR1D POLR2E POLR2H POLR3G POLR3K POP7 POR POU2F2 POU4F2 POU5F1 PPAT PPDPF PPIA PPIF PPIH PPIL1 PPM1L PPP1CA PPP1CC PPP1R1A PPT1 PRDM2 PRDX1 PRDX3 PRDX4 PRDX6 PRELID1 PREX1 PRKAR1A PRKAR2A PRKDC PRMT1 PROX1 PRPS1 PRRC2B PRRT2 PRTG PSAT1 PSD3 PSIP1 PSMA1 PSMA2 PSMA3 PSMA5 PSMB1 PSMB2 PSMB3 PSMB4 PSMB5 PSMB6 PSMC3 PSMC5 PSME2 PSMG1 PSMG3 PTBP1 PTBP2 PTGES3 PTMS PTN PTPN1 PTPRD PTPRG PTPRZ1 PTTG1 PUF60 QKI QPRT RAB11FIP1 RAB13 RAB1A RAB2A RAB31 RAB34 RAB6A RAB6B RAC1 RAC3 RACK1 RAD51AP1 RALGAPA1 RALGDS RAN RANBP1 RARRES2 RASA4 RASD1 RASSF4 RAX RB1CC1 RBFOX2 RBM39 RBM5 RBP1 RBPJ RBPMS RBPMS2 RCOR2 RELN RERE REST RFC1 RFC2 RFC4 RFX3 RGS16 RHOA RHOBTB3 RIOK3 RMI2 RNASET2 RND3 RNF11 RNF180 RNF24 RNF38 ROBO2 RORB RPA1 RPA2 RPA3 RPAIN RPL10A RPL11 RPL12 RPL13 RPL13A RPL14 RPL15 RPL17 RPL18 RPL18A RPL19 RPL22 RPL22L1 RPL24 RPL26 RPL28 RPL29 RPL3 RPL32 RPL35 RPL39L RPL4 RPL41 RPL5 RPL6 RPL7 RPL7A RPL8 RPL9 RPLP0 RPLP1 RPN2 RPS10 RPS12 RPS13 RPS14 RPS15 RPS15A RPS16 RPS18 RPS19 RPS2 RPS23 RPS24 RPS27A RPS3 RPS3A RPS4X RPS4Y1 RPS5 RPS6 RPS7 RPS8 RPS9 RPSA RRAS2 RRM1 RRM2 RSBN1 RSBN1L RSL1D1 RTCB RTL8C RTN1 RTN4 RTN4RL2 RTRAF RUFY2 RUFY3 RUNX1T1 RUVBL1 S100A11 S100A13 S100A6 SACS SAE1 SALL2 SALL4 SARAF SATB1 SBK1 SCAPER SCARB2 SCD5 SCG3 SCOC SCP2 SCRN1 SDC2 SDCCAG8 SEC11C SEC61G SELENOH SELENOW SEM1 SEMA6A SEMA6D SENP7 SEPHS1 SERBP1 SERINC1 SERINC5 SERPINH1 SESTD1 SET SETBP1 SEZ6L2 SF3A3 SFRP1 SFRP2 SGCB SGO1 SGO2 SH3BGRL2 SH3BGRL3 SH3GLB1 SHC1 SHC2 SHF SHISA2 SHMT2 SHOC2 SHPRH SINHCAF SIVA1 SIX3 SKIC3 SKIL SLC1A5 SLC22A17 SLC25A3 SLC25A37 SLC25A39 SLC25A5 SLC25A6 SLC29A1 SLC2A3 SLC39A1 SLC39A6 SLC3A2 SLC44A1 SLC4A7 SLC4A8 SLC7A8 SLIT2 SMAD2 SMAD9 SMARCA5 SMARCAD1 SMARCC2 SMARCE1 SMC2 SMC4 SMCO4 SMIM8 SMS SNAPC3 SNCG SNN SNRNP25 SNRPA SNRPA1 SNRPB SNRPC SNRPD1 SNRPD3 SNRPN SNU13 SNX4 SNX5 SORBS3 SOS2 SOX11 SOX2 SOX4 SPAG9 SPARC SPATS2L SPINT1 SPINT2 SRGAP1 SRGAP3 SRM SRRM3 SRRM4 SRSF2 SRSF5 SS18L2 SSB SSBP1 SSBP3 SSR3 SSR4 SSRP1 SSTR2 SSU72 ST13 STARD3NL STK24 STK26 STK39 STMN1 STMN2 STMN3 STMN4 STMP1 STOML2 STRADB STX2 STXBP1 SUCLG2 SUMO3 SVBP SYNRG SYPL1 SYT1 SYT11 SYT4 SYT7 TACC2 TACC3 TAF1D TAFA5 TAGLN TAGLN3 TALDO1 TAOK1 TBL1XR1 TCAF1 TCEAL7 TCF12 TCF4 TCF7L1 TCF7L2 TCOF1 TDG TECR TERF1 TERF2IP TET2 TFDP2 TGIF1 THBS3 THOC6 THSD7A THY1 TIA1 TIMCC TIMELESS TIMM13 TIMP1 TIMP2 TK1 TKT TLCD3B TLE1 TMBIM6 TMED9 TMEM132A TMEM141 TMEM147 TMEM160 TMEM169 TMEM223 TMEM33 TMEM59 TMSB10 TMSB4X TMTC2 TMX4 TNFRSF10B TNFRSF12A TNNT1 TNPO1 TNRC6B TOMM22 TOMM40 TOMM7 TOP2A TOX3 TP53BP1 TP53I11 TP53INP1 TPBG TPD52 TPM1 TPM2 TPPP3 TPT1 TPX2 TRAK1 TRAP1 TRAPPC6A TRH TRIAP1 TRIM28 TRIM36 TRIM44 TRIM71 TRIM8 TRIO TRIP6 TRMT112 TRMT9B TSG101 TSPAN13 TSPAN3 TSPAN7 TSPYL4 TSTD1 TTBK2 TTC14 TTC28 TTC3 TTLL7 TTYH1 TUBA1A TUBA1B TUBA1C TUBB2A TUBB2B TUBB3 TUBB4B TUBB6 TUFM TULP4 TXNDC12 TXNDC17 TXNIP TYMS TYRO3 UACA UBB UBC UBE2B UBE2C UBE2E3 UBE2T UBE3A UGP2 UNC5C UNG UPP1 UQCC2 UQCC3 UQCRH USP15 USP22 USP44 USP47 UTRN VAMP2 VASH2 VCAN VCL VCP VEZF1 VEZT VPS13C VPS28 VPS35 WDFY3 WDHD1 WDR1 WDR26 WDR82 WEE1 WFDC2 WSB1 WSB2 WWC2 XPR1 XRCC6 YAF2 YARS1 YBX1 YBX3 YIPF4 YPEL1 YPEL5 YTHDC1 YWHAG YWHAZ ZBTB10 ZBTB16 ZBTB18 ZBTB20 ZC2HC1A ZC3H13 ZDHHC12 ZEB1 ZEB2 ZFHX4 ZFP36L1 ZFP36L2 ZFP90 ZFTA ZHX1 ZIC2 ZKSCAN1 ZMIZ1 ZMYND8 ZNF117 ZNF254 ZNF292 ZNF385A ZNF385D ZNF428 ZNF511 ZNF581 ZNF608 ZNF664 ZNF708 ZNF827 ZNF91 ZSWIM6 ZWINT ZYG11B
